Paper: PMC8787265
Source: Rummagene, which extracts columns of genes from supplementary tables. Genes are given as human symbols even where the study used another organism, and not in the table's order.

Column: DataSheet_1.docx-0-Gene
Caption: twenty selected genes and three housekeeping genes passed all tests and are presented in **Supplementary Table 1**  Click here for additional data file
Genes (22): CD160, CX3CR1, CXCL8, EGR2, FOXP3, GUSB, HPRT1, IKZF2, IL2RB, IRF5, KLRB1, KLRC4, KLRF1, NKG7, NRP1, OSBPL5, SLAMF7, SMAD2, SMAD3, TET1, TET2, ZBTB21

Column: DataSheet_1.docx-0-Name_in_graph
Caption: twenty selected genes and three housekeeping genes passed all tests and are presented in **Supplementary Table 1**  Click here for additional data file
Genes (16): CD160, CXCL8, EGR2, FOXP3, IKZF2, IL2RB, IRF5, KLRB1, KLRC4, KLRF1, NRP1, OSBPL5, SMAD2, SMAD3, TET1, TET2
